Source: Rummagene, which extracts columns of genes from supplementary tables. Genes are given as human symbols even where the study used another organism, and not in the table's order.

Genes (11): AFP ALB ALCAM CD34 CYP3A4 EVX1 HGF MIXL1 PECAM1 SERPINA1 TBXT
Column: 3222427.f2.docx-1-Name; 3222427.f1.docx-1-Name
Caption: Supplemental Materials. The complete list of the primary and secondary antibodies used is provided in supplemental materials (Table S1). Primers used are listed in supplemental materials (Table S2)  Click here for additional data file

Paper: PMC9709383
